Paper: PMC4144905
Source: Rummagene, which extracts columns of genes from supplementary tables. Genes are given as human symbols even where the study used another organism, and not in the table's order.

Column: pone.0105748.pdf-2-ositionfromthe
Genes (7): ATM CGA DOCK11 MPG SERPINA1 SFXN1 TEAD1
